Source: Rummagene, which extracts columns of genes from supplementary tables. Genes are given as human symbols even where the study used another organism, and not in the table's order.

Genes (58): ANKRD16 APOB APOD ATP5PF B4GAT1 BLMH BOK C19orf12 CFAP161 CFAP299 CFAP45 CFAP61 CFAP91 CLXN CYP46A1 DHDH DHRS11 DNAI2 DNAI4 ECI1 ELOVL4 ENY2 GGH GNS GPR84 HPGD IPO4 LBX1 LRG1 MARCHF5 MFSD1 MIMS2 MINPP1 MORN3 MOXD1 NADK NUB1 OCA2 PAK1IP1 PDF PEX11G PGLYRP2 PRC1 PRDM5 PSMF1 PXK RELB RGN SAMD5 SERHL2 SLC26A11 SMYD4 TADA1 THEM6 TRIAP1 TTC12 UROS ZNF316
Column: 427_2015_508_MOESM1_ESM.xlsx-58_1-to-many_fly-Ensembl_Gene_ID
Caption: gene IDs were used for the name space for all GO analyses (see Tables **S1**)  (XLSX 319 kb)

Genes (56): ANKRD16 APOB APOD ATP5PF BLMH BOK C19orf12 CFAP161 CFAP299 CFAP45 CFAP61 CFAP91 CLXN CYP46A1 DHDH DHRS11 DNAI2 DNAI4 ECI1 ELOVL4 ENY2 GGH GNS GPR84 HPGD IPO4 LBX1 LRG1 MFSD1 MIMS2 MINPP1 MORN3 MOXD1 NADK NUB1 OCA2 PAK1IP1 PDF PEX11G PGLYRP2 PRC1 PRDM5 PSMF1 PXK RELB RGN SAMD5 SERHL2 SLC26A11 SMYD4 TADA1 THEM6 TRIAP1 TTC12 UROS ZNF316
Column: 427_2015_508_MOESM1_ESM.xlsx-58_1-to-many_fly-Associated_Gene_Name
Caption: gene IDs were used for the name space for all GO analyses (see Tables **S1**)  (XLSX 319 kb)

Genes (186): A4GALT A4GNT ACSBG1 ACSBG2 ADRB1 ADRB2 ADRB3 ALG13 ALPG ALPI ALPL ALPP ANGPTL3 ANGPTL4 ARPC4-TTLL3 BIRC2 BIRC3 BIRC7 BRS3 BTD CALCR CALCRL CASP3 CASP6 CASP7 CCDC146 CCDC63 CELA1 CELA2A CELA2B CELA3A CELA3B CFAP58 CHST1 CHST10 CHST2 CHST3 CHST4 CHST5 CHST6 CHST7 CHST8 CHST9 CLVS1 CLVS2 CTRB1 CTRB2 CTRC CTRL DDIT4 DDIT4L DPEP1 DPEP2 DPEP3 DRC11 DRC11L DSCAM DSCAML1 EDNRA EDNRB ELOVL1 ELOVL7 EWSR1 FCN1 FCN2 FCN3 FGA FIBCD1 FUS GCM1 GCM2 GPR37 GPR37L1 GRPR GSTT2 GSTT2B HES1 HES2 HES4 HOXA2 HOXB2 INPP5J INPP5K LALBA LIPC LIPG LIPH LIPI LPL LYZ LYZL1 LYZL2 LYZL4 LYZL6 MFAP4 MGAT4A MGAT4B MGAT4C MGAT4D MGST1 MPV17L NAIP NDUFA7 NINJ1 NINJ2 NLRC4 NMBR ODAD1 OPN1LW OPN1MW OPN1MW2 OPN1MW3 OPN1SW OPN3 OPN4 OPN5 OTUD4 PGAM1 PGAM2 PGAM4 PHC1 PHC2 PHC3 PHOSPHO1 PHOSPHO2 PLA1A PLA2G3 PROCA1 PRSS54 PRSS55 PTGES RHO RLBP1 RRH RXFP1 RXFP2 SERPINB1 SERPINB10 SERPINB11 SERPINB12 SERPINB13 SERPINB2 SERPINB3 SERPINB4 SERPINB5 SERPINB6 SERPINB7 SERPINB8 SERPINB9 SERPINC1 SLC24A3 SLC24A4 SLC24A5 SLC25A34 SLC25A35 SLC2A11 SLC2A5 SLC2A6 SLC2A7 SLC2A8 SLC2A9 SPACA3 SPACA5 SPACA5B SV2A SV2B SV2C TAF15 TEKT3 TEKT5 TNC TNN TNR TNXB TTLL3 TTLL8 TTPA TTPAL UBE2E1 UBE2E2 UBE2E3 UQCRH UQCRHL VNN1 VNN2 XIAP
Column: 427_2015_508_MOESM1_ESM.xlsx-54_many-to-many-Ensembl_Gene_ID; 427_2015_508_MOESM1_ESM.xlsx-192_many-to-many-Ensembl_Gene_ID
Caption: gene IDs were used for the name space for all GO analyses (see Tables **S1**)  (XLSX 319 kb)

Genes (185): A4GALT A4GNT ACSBG1 ACSBG2 ADRB1 ADRB2 ADRB3 ALG13 ALPG ALPI ALPL ALPP ANGPTL3 ANGPTL4 ARPC4-TTLL3 BIRC2 BIRC3 BIRC7 BRS3 BTD CALCR CALCRL CASP3 CASP6 CASP7 CCDC146 CCDC63 CELA1 CELA2A CELA2B CELA3A CELA3B CFAP58 CHST1 CHST10 CHST2 CHST3 CHST4 CHST5 CHST6 CHST7 CHST8 CHST9 CLVS1 CLVS2 CTRB1 CTRB2 CTRC CTRL DDIT4 DDIT4L DPEP1 DPEP2 DPEP3 DRC11 DRC11L DSCAM DSCAML1 EDNRA EDNRB ELOVL1 ELOVL7 EWSR1 FCN1 FCN2 FCN3 FGA FIBCD1 FUS GCM1 GCM2 GPR37 GPR37L1 GRPR GSTT2 GSTT2B HES1 HES2 HES4 HOXA2 HOXB2 INPP5J INPP5K LALBA LIPC LIPG LIPH LIPI LPL LYZ LYZL1 LYZL2 LYZL4 LYZL6 MFAP4 MGAT4A MGAT4B MGAT4C MGAT4D MGST1 MPV17L NAIP NDUFA7 NINJ1 NINJ2 NLRC4 NMBR ODAD1 OPN1LW OPN1MW OPN1MW2 OPN1SW OPN3 OPN4 OPN5 OTUD4 PGAM1 PGAM2 PGAM4 PHC1 PHC2 PHC3 PHOSPHO1 PHOSPHO2 PLA1A PLA2G3 PROCA1 PRSS54 PRSS55 PTGES RHO RLBP1 RRH RXFP1 RXFP2 SERPINB1 SERPINB10 SERPINB11 SERPINB12 SERPINB13 SERPINB2 SERPINB3 SERPINB4 SERPINB5 SERPINB6 SERPINB7 SERPINB8 SERPINB9 SERPINC1 SLC24A3 SLC24A4 SLC24A5 SLC25A34 SLC25A35 SLC2A11 SLC2A5 SLC2A6 SLC2A7 SLC2A8 SLC2A9 SPACA3 SPACA5 SPACA5B SV2A SV2B SV2C TAF15 TEKT3 TEKT5 TNC TNN TNR TNXB TTLL3 TTLL8 TTPA TTPAL UBE2E1 UBE2E2 UBE2E3 UQCRH UQCRHL VNN1 VNN2 XIAP
Column: 427_2015_508_MOESM1_ESM.xlsx-54_many-to-many-Associated_Gene_Name
Caption: gene IDs were used for the name space for all GO analyses (see Tables **S1**)  (XLSX 319 kb)

Genes (1346): A4GALT A4GNT AARSD1 ABHD13 ACAT2 ACSBG1 ACSBG2 ACTR5 ACTR8 ACYP2 ADAT1 ADCK5 ADCY3 ADRB1 ADRB2 ADRB3 AEBP2 AFF1 AFF2 AFF3 AFF4 AIMP2 ALAD ALAS1 ALAS2 ALG13 ALPG ALPI ALPL ALPP AMHR2 AMN ANAPC4 ANAPC5 ANGPTL3 ANGPTL4 ANKRD11 ANKRD12 ANKRD16 ANKRD46 ANKRD54 ANKRD6 ANKRD63 ANKS4B ANO10 APLF APOB APOD ARGLU1 ARHGEF10 ARHGEF10L ARHGEF3 ARL14EP ARL14EPL ARL16 ARL6IP1 ARL6IP4 ARMC2 ARMC3 ARMC6 ARMC7 ARPC4-TTLL3 ARSK ASAH2 ASAH2B ASCC2 ASRGL1 ASXL1 ASXL2 ASXL3 ASZ1 ATF7IP ATF7IP2 ATG14 ATP5PD ATP5PF ATP6AP1 ATP6AP2 ATPAF1 B4GAT1 BACH1 BACH2 BAG3 BAG4 BAG5 BAG6 BAHCC1 BAHD1 BAIAP2 BAIAP2L1 BAIAP2L2 BANK1 BCDIN3D BEGAIN BHLHA15 BICDL1 BICDL2 BIRC2 BIRC3 BIRC7 BLMH BLVRB BMPR2 BMX BOD1 BOD1L1 BOD1L2 BOK BRI3 BRMS1 BRS3 BSCL2 BTBD19 BTD BTK BZW1 BZW2 C12orf57 C19orf12 C22orf23 C2CD3 C2orf42 C3orf38 C5orf22 C8orf33 C9orf85 CALB1 CALB2 CALCR CALCRL CAPNS1 CAPNS2 CARHSP1 CASD1 CASP10 CASP3 CASP6 CASP7 CASP8 CASZ1 CBFA2T2 CBFA2T3 CBLL1 CBLL2 CCDC13 CCDC146 CCDC170 CCDC191 CCDC28A CCDC28B CCDC40 CCDC43 CCDC63 CCN1 CCN2 CCN3 CCN4 CCN5 CCN6 CCNG1 CCNG2 CCNI CCNI2 CCS CD68 CDAN1 CDC42SE1 CDC42SE2 CDIN1 CDK2 CDK3 CDKN2AIP CDR2 CDR2L CELA1 CELA2A CELA2B CELA3A CELA3B CEP131 CEP135 CEP162 CEP164 CEP250 CEP78 CFAP157 CFAP161 CFAP206 CFAP298 CFAP298-TCP10L CFAP299 CFAP43 CFAP44 CFAP45 CFAP52 CFAP57 CFAP58 CFAP61 CFAP91 CHADL CHST1 CHST10 CHST14 CHST2 CHST3 CHST4 CHST5 CHST6 CHST7 CHST8 CHST9 CHTF8 CIBAR1 CIBAR2 CIMAP1A CIMAP1B CIMAP1C CIMIP2B CIT CLOCK CLSPN CLVS1 CLVS2 CLXN CMAS CNOT10 COG1 COG7 COMMD10 COMMD2 COMMD4 COMP COPS8 COPS9 COQ9 COX16 COX20 COX7C COXFA4 COXFA4L2 CPAP CPOX CREBL2 CREBRF CREG1 CREG2 CRHBP CROCC CROCC2 CRYM CSDC2 CSDE1 CSGALNACT1 CSGALNACT2 CTAGE1 CTAGE15 CTAGE6 CTAGE9 CTRB1 CTRB2 CTRC CTRL CUEDC2 CYB5D1 CYB5R5 CYP26A1 CYP26B1 CYP26C1 CYP46A1 DAP DAXX DAZAP1 DCAF10 DCAF12 DCAF12L1 DCAF12L2 DCAF15 DCAF8 DCAF8L1 DCAF8L2 DCK DCUN1D3 DCUN1D4 DCUN1D5 DDIT4 DDIT4L DDX31 DEAF1 DFFB DGUOK DHDH DHRS11 DHRSX DHX36 DHX57 DIDO1 DLGAP5 DNAAF11 DNAAF2 DNAAF3 DNAAF5 DNAAF6 DNAH10 DNAH11 DNAH17 DNAH3 DNAH5 DNAH6 DNAH7 DNAH8 DNAH9 DNAI1 DNAI2 DNAI3 DNAI4 DNAJB13 DNAJC22 DNAJC28 DNAJC7 DNAL1 DOK1 DOK2 DOK3 DOK4 DOK5 DOK6 DPCD DPEP1 DPEP2 DPEP3 DPM3 DRC1 DRC11 DRC11L DRC2 DRC4 DRC5 DRC7 DSCAM DSCAML1 DTWD2 DUSP10 ECI1 EDC3 EDNRA EDNRB EGFL7 EGFL8 EHBP1 EHBP1L1 EIF3J EIF4B EIF4EBP1 EIF4EBP2 EIF4EBP3 ELL ELL2 ELL3 ELOVL1 ELOVL4 ELOVL7 EME1 EME2 ENKD1 ENKUR ENOX1 ENOX2 ENY2 EPB41L4A ERP29 ESCO1 ESCO2 ESRRA ESRRB ESRRG ETV6 ETV7 EWSR1 FAM13A FAM13B FAM13C FAM162A FAM162B FAM185A FAM20B FAM32A FANCI FANCL FASTKD1 FASTKD4 FBF1 FBXL14 FBXL16 FBXL4 FBXL6 FBXL7 FBXO33 FCHSD1 FCHSD2 FCN1 FCN2 FCN3 FERD3L FGA FGF1 FGF2 FIBCD1 FIBP FJX1 FKBP15 FKRP FLOT1 FLOT2 FOCAD FOS FOSB FOSL1 FOSL2 FOXC1 FOXC2 FOXL1 FSCN1 FSCN2 FSCN3 FST FSTL3 FUS FUZ FYRD1 GABPB1 GABPB2 GATA4 GATA5 GATA6 GATAD1 GBX1 GBX2 GCA GCM1 GCM2 GDA GDAP1 GDAP1L1 GGCX GGH GGNBP2 GIGYF1 GIGYF2 GLE1 GLIS1 GLIS2 GLIS3 GLMN GLYR1 GNB1L GNL1 GNMT GNPTAB GNS GOLGA1 GOLGA4 GORAB GPATCH4 GPR119 GPR155 GPR156 GPR37 GPR37L1 GPR84 GRPR GSAP GSTCD GSTT2 GSTT2B GSX1 GSX2 GUCD1 GXYLT1 GXYLT2 H3C15 HAPSTR1 HARBI1 HCN1 HCN2 HCN3 HCN4 HEATR6 HEMK1 HES1 HES2 HES4 HIGD1A HIGD1B HIGD1C HIGD2A HIGD2B HLX HMBS HMGXB4 HOMER1 HOMER2 HOMER3 HOXA2 HOXB2 HPCA HPCAL1 HPGD HPS1 HPS4 HPS5 HTT IBTK ID1 ID2 ID3 ID4 IDS IDUA ING1 ING2 INHBA INHBB INHBC INHBE INO80 INO80B INO80C INPP1 INPP5J INPP5K INTS10 INTS12 INTS15 INTS5 INTS8 INTU IPO11 IPO13 IPO4 IPO9 IQUB ITK JAK1 JAK2 JAK3 JARID2 KANSL1 KANSL1L KAT14 KATNAL2 KBTBD11 KBTBD13 KCNAB1 KCNAB2 KCNAB3 KCNH3 KCNH4 KCNH8 KCNK10 KCNK16 KCNK17 KCNK2 KCNK4 KCNK5 KCTD9 KEAP1 KIAA0825 KIF14 KIF20A KIF20B KIFBP KLF12 KLF3 KLF6 KLF7 KLF8 KLHDC4 KLHDC7A KLHDC7B KLHL13 KLHL14 KLHL15 KLHL17 KLHL22 KLHL26 KLHL31 KLHL32 KLHL33 KLHL34 KLHL36 KLHL42 KLHL9 KMT2A KMT2B KPNA1 KPNA5 KPNA6 L3MBTL1 L3MBTL3 L3MBTL4 LALBA LAMP1 LAMP2 LAMP3 LAMTOR1 LAMTOR3 LARP6 LARP7 LBX1 LCA5 LCA5L LHFPL2 LIN37 LIPC LIPG LIPH LIPI LIX1 LIX1L LMO4 LONRF1 LONRF2 LONRF3 LOX LOXL1 LOXL2 LOXL3 LOXL4 LPL LRG1 LRRC10 LRRC10B LRRC34 LRRC46 LRRC56 LRRC74A LRRC74B LTAP1 LYPLAL1 LYRM2 LYRM7 LYSMD1 LYSMD2 LYZ LYZL1 LYZL2 LYZL4 LYZL6 LZTR1 MAD1L1 MAD2L2 MAIP1 MARCHF5 MARCO MARF1 MARVELD2 MASTL MBD5 MBD6 MCC MCMBP MCPH1 MED1 MED16 MED24 MED25 MED26 MED28 MED29 MED30 MED9 MEIOB MELTF MEN1 METTL14 METTL15 METTL22 METTL3 MFAP4 MFSD1 MGAT3 MGAT4A MGAT4B MGAT4C MGAT4D MGST1 MIA2 MIA3 MIB2 MIDN MIEN1 MIMS2 MINDY3 MINPP1 MKS1 MLLT1 MLLT3 MMS22L MNT MNX1 MOB1A MOB1B MORN1 MORN3 MORN4 MOSMO MOXD1 MPHOSPH6 MPND MPV17L MRGBP MRPL10 MRPL20 MRPL27 MRPL30 MRPL37 MRPL41 MRPL54 MRPS15 MRPS17 MRPS30 MSC MSL2 MSL3 MSR1 MSTO1 MTF1 MTF2 MTFMT MTHFSD MTRES1 MUL1 MUSK MYC MYCL MYCN MYD88 MYLIP MYMK MYSM1 NADK NAIP NANOS1 NANOS2 NANOS3 NANP NANS NBN NCALD NCAPG NCAPH NCDN NCKIPSD NDFIP1 NDFIP2 NDUFA11 NDUFA7 NDUFAF4 NEDD1 NELFE NET1 NEURL2 NEURL4 NFAT5 NFATC1 NFATC2 NFATC3 NFATC4 NFE2 NFE2L1 NFE2L2 NFE2L3 NFKB1 NFKB2 NFRKB NFXL1 NHLRC2 NIF3L1 NIN NINJ1 NINJ2 NINL NIT2 NKD1 NKD2 NKRF NKX3-1 NKX3-2 NLRC4 NMBR NOCT NOL4 NOL4L NOP9 NOS1 NOS2 NOS3 NOTUM NPAS2 NRF1 NT5DC1 NTAN1 NUB1 NUDCD3 NUDT6 NUFIP1 NUP133 NUP153 NUP160 NUP188 NUP37 NUP43 NUP58 NUP88 NUS1 OAF OAZ1 OAZ2 OAZ3 OCA2 OCEL1 ODAD1 ODAD2 ODAD3 ODAD4 OPN1LW OPN1MW OPN1MW2 OPN1MW3 OPN1SW OPN3 OPN4 OPN5 ORC3 ORC6 OTP OTUD4 OVCH1 OXLD1 OXSM PABIR1 PABIR2 PABIR3 PACRG PAIP1 PAK1IP1 PAOX PAQR4 PCIF1 PDCD2L PDCD4 PDCL2 PDCL3 PDE9A PDF PDZD7 PEF1 PET100 PET117 PEX11A PEX11B PEX11G PEX14 PEX16 PFDN1 PGAM1 PGAM2 PGAM4 PGAP6 PGLYRP2 PHC1 PHC2 PHC3 PHETA1 PHETA2 PHF1 PHF19 PHF20 PHF20L1 PHF3 PHLDB1 PHLDB2 PHLDB3 PHOSPHO1 PHOSPHO2 PHRF1 PHTF1 PHTF2 PIK3AP1 PITPNC1 PLA1A PLA2G3 PLAG1 PLAGL1 PLAGL2 PLD6 PLEKHA4 PLEKHA5 PLEKHA6 PLEKHA7 PLEKHM2 PLGRKT PLPP4 PLPP5 PNISR PNLIP PNLIPRP1 PNLIPRP2 PNLIPRP3 POLR3D POMP POMT1 POMT2 POP5 POPDC1 POPDC2 POPDC3 POU6F2 PPARGC1A PPARGC1B PPM1L PPOX PPP1R10 PPRC1 PPT2 PRC1 PRCC PRDM5 PRDM8 PRDX4 PRDX5 PRKAR2A PRKAR2B PRKRA PRMT2 PRMT3 PROCA1 PRORP PRR3 PRRX1 PRRX2 PRSS54 PRSS55 PRUNE1 PSAP PSAPL1 PSMF1 PSMG2 PTAR1 PTGES PTGES3 PTGES3L PTGES3L-AARSD1 PTOV1 PXK PXMP2 QRICH1 RAB11FIP1 RAB11FIP2 RAB11FIP5 RAB9A RAB9B RABAC1 RAI1 RAP1GDS1 RBFA RBM18 RBM45 RCHY1 RECK RELB RET RFFL RFX5 RFX7 RGN RHO RIBC1 RIBC2 RIF1 RLBP1 RLF RNF17 RNF181 RNF220 RNF31 RNF34 RNF41 RPAP2 RPAP3 RPRD2 RREB1 RRH RRP15 RSPH1 RSPH3 RSPH4A RSPH6A RSPH9 RUNX1T1 RXFP1 RXFP2 SAAL1 SAMD10 SAMD11 SAMD12 SAMD5 SAMD7 SAMTOR SANBR SAP130 SAPCD2 SCAF1 SCAF11 SCARA5 SCGN SCX SEPTIN1 SEPTIN2 SEPTIN4 SEPTIN5 SERGEF SERHL2 SERPINB1 SERPINB10 SERPINB11 SERPINB12 SERPINB13 SERPINB2 SERPINB3 SERPINB4 SERPINB5 SERPINB6 SERPINB7 SERPINB8 SERPINB9 SERPINC1 SERPINF1 SERPINF2 SERPING1 SERPINH1 SFTPB SGCA SGCB SGCE SGSH SHCBP1 SHCBP1L SHOX SHOX2 SIL1 SKOR2 SLC22A4 SLC22A5 SLC24A3 SLC24A4 SLC24A5 SLC25A14 SLC25A17 SLC25A30 SLC25A34 SLC25A35 SLC26A11 SLC2A11 SLC2A5 SLC2A6 SLC2A7 SLC2A8 SLC2A9 SLC35G1 SLC38A11 SLC66A3 SLC7A14 SMDT1 SMG5 SMG7 SMOX SMPD4 SMS SMUG1 SMURF1 SMYD4 SMYD5 SNX16 SNX20 SNX21 SOBP SOWAHA SOWAHB SOWAHC SOWAHD SOX10 SOX8 SOX9 SPACA3 SPACA5 SPACA5B SPAG7 SPG11 SPIRE1 SPIRE2 SPOCD1 SPRY1 SPRY2 SPRY3 SPRY4 SPSB3 SPTY2D1 SREK1IP1 SRI SRPK3 SRRD SRXN1 SSBP1 ST6GAL1 ST6GAL2 ST6GALNAC3 ST6GALNAC4 ST6GALNAC5 ST6GALNAC6 STAC STAC2 STAC3 STK11IP STX17 SUFU SUGCT SUGP1 SUGP2 SULT1A1 SULT1A2 SULT1A3 SULT1A4 SULT1B1 SULT1C2 SULT1C3 SULT1C4 SULT1E1 SULT2A1 SULT2B1 SULT4A1 SULT6B1 SUMF1 SUMF2 SUPT20H SUPT3H SV2A SV2B SV2C TACC1 TACC2 TACC3 TADA1 TADA2B TADA3 TAF15 TARBP2 TATDN1 TBC1D19 TBC1D31 TBX19 TBXT TCF15 TCF20 TCF21 TCF23 TCF24 TDRD1 TDRD15 TDRD5 TDRD6 TDRD7 TDRD9 TDRKH TEC TEKT3 TEKT5 TET1 TET2 TET3 TEX10 TEX9 TFAM TGFB1 TGFB2 TGFB3 THBS1 THBS2 THBS3 THBS4 THEM6 THG1L TIMMDC1 TJAP1 TK2 TLCD3A TLCD3B TLR1 TLR10 TLR2 TLR6 TMA16 TMED6 TMEM170A TMEM170B TMEM177 TMEM179 TMEM18 TMEM181 TMEM184C TMEM192 TMEM214 TMEM242 TMEM35A TMEM43 TMEM63A TMEM63B TMEM63C TMEM70 TMEM86A TMEM86B TMEM8B TMTC3 TNC TNN TNR TNRC18 TNRC6A TNRC6B TNRC6C TNXB TP53INP1 TP53INP2 TPGS2 TPR TRAF1 TRAF2 TRAF3 TRAF5 TRIAP1 TRIM45 TRIR TRPS1 TRPT1 TSEN2 TSGA10 TSPAN6 TSPAN7 TTC12 TTI1 TTLL3 TTLL8 TTPA TTPAL TXK TYK2 TYSND1 UBAP2 UBAP2L UBE2E1 UBE2E2 UBE2E3 UBE2S UBE4A UBIAD1 UBL4A UBL4B UBLCP1 UBTD1 UBTD2 UQCR10 UQCRH UQCRHL UROD UROS USF1 USF2 USH1C USH1G USHBP1 USP1 USP10 USP34 USP53 USP54 UST UTP4 UVRAG UXT VGLL2 VGLL3 VIRMA VNN1 VNN2 VPS13B VPS26C WAC WASHC1 WDPCP WDR89 WDR90 WFS1 WHRN WSCD1 WSCD2 WTAP XIAP XRCC3 XTBD1 YLPM1 YOD1 YTHDF1 YTHDF2 YTHDF3 YWHAE ZC3H18 ZCCHC10 ZCCHC7 ZDHHC23 ZFAND4 ZFYVE19 ZFYVE26 ZMYM1 ZMYM2 ZMYM3 ZMYM4 ZMYM5 ZMYM6 ZMYND8 ZNF106 ZNF146 ZNF200 ZNF260 ZNF292 ZNF316 ZNF318 ZNF410 ZNF488 ZNF597 ZNF654 ZNF768 ZNF800 ZNF821 ZNHIT3 ZRSR2 ZZZ3
Column: 427_2015_508_MOESM1_ESM.xlsx-2_798_human_rows-Ensembl_Gene_ID; 427_2015_508_MOESM1_ESM.xlsx-1_389_UNIQUE_HUMAN_GENES-Ensembl_Gene_ID
Caption: gene IDs were used for the name space for all GO analyses (see Tables **S1**)  (XLSX 319 kb)

Genes (1341): A4GALT A4GNT AARSD1 ABHD13 ACAT2 ACSBG1 ACSBG2 ACTR5 ACTR8 ACYP2 ADAT1 ADCK5 ADCY3 ADRB1 ADRB2 ADRB3 AEBP2 AFF1 AFF2 AFF3 AFF4 AIMP2 ALAD ALAS1 ALAS2 ALG13 ALPG ALPI ALPL ALPP AMHR2 AMN ANAPC4 ANAPC5 ANGPTL3 ANGPTL4 ANKRD11 ANKRD12 ANKRD16 ANKRD46 ANKRD54 ANKRD6 ANKRD63 ANKS4B ANO10 APLF APOB APOD ARGLU1 ARHGEF10 ARHGEF10L ARHGEF3 ARL14EP ARL14EPL ARL16 ARL6IP1 ARL6IP4 ARMC2 ARMC3 ARMC6 ARMC7 ARPC4-TTLL3 ARSK ASAH2 ASAH2B ASCC2 ASRGL1 ASXL1 ASXL2 ASXL3 ASZ1 ATF7IP ATF7IP2 ATG14 ATP5PD ATP5PF ATP6AP1 ATP6AP2 ATPAF1 BACH1 BACH2 BAG3 BAG4 BAG5 BAG6 BAHCC1 BAHD1 BAIAP2 BAIAP2L1 BAIAP2L2 BANK1 BCDIN3D BEGAIN BHLHA15 BICDL1 BICDL2 BIRC2 BIRC3 BIRC7 BLMH BLVRB BMPR2 BMX BOD1 BOD1L1 BOD1L2 BOK BRI3 BRMS1 BRS3 BSCL2 BTBD19 BTD BTK BZW1 BZW2 C12orf57 C19orf12 C22orf23 C2CD3 C2orf15 C2orf42 C3orf38 C5orf22 C8orf33 C9orf85 CALB1 CALB2 CALCR CALCRL CAPNS1 CAPNS2 CARHSP1 CASD1 CASP10 CASP3 CASP6 CASP7 CASP8 CASZ1 CBFA2T2 CBFA2T3 CBLL1 CBLL2 CCDC13 CCDC146 CCDC170 CCDC191 CCDC28A CCDC28B CCDC39 CCDC40 CCDC43 CCDC63 CCN1 CCN2 CCN4 CCN5 CCN6 CCNG1 CCNG2 CCNI CCNI2 CCS CD68 CDAN1 CDC42SE1 CDC42SE2 CDIN1 CDK2 CDK3 CDKN2AIP CDR2 CDR2L CELA1 CELA2A CELA2B CELA3A CELA3B CEP131 CEP135 CEP162 CEP164 CEP250 CEP78 CFAP157 CFAP161 CFAP206 CFAP298 CFAP299 CFAP43 CFAP44 CFAP45 CFAP52 CFAP57 CFAP58 CFAP61 CFAP91 CHADL CHST1 CHST10 CHST14 CHST2 CHST3 CHST4 CHST5 CHST6 CHST7 CHST8 CHST9 CHTF8 CIBAR1 CIBAR2 CIMAP1A CIMAP1B CIMAP1C CIMIP2B CIT CLOCK CLSPN CLVS1 CLVS2 CLXN CMAS CNOT10 COG1 COG7 COMMD10 COMMD2 COMMD4 COMP COPS8 COPS9 COQ9 COX16 COX20 COX7C COXFA4 COXFA4L2 CPAP CPOX CREBL2 CREBRF CREG1 CREG2 CRHBP CROCC CRYM CSDC2 CSDE1 CSGALNACT1 CSGALNACT2 CTAGE1 CTAGE15 CTAGE4 CTAGE6 CTAGE8 CTAGE9 CTRB1 CTRB2 CTRC CTRL CUEDC2 CYB5D1 CYB5R5 CYP26A1 CYP26B1 CYP26C1 CYP46A1 DAP DAXX DAZAP1 DCAF10 DCAF12 DCAF12L1 DCAF12L2 DCAF15 DCAF8 DCAF8L1 DCAF8L2 DCK DCUN1D3 DCUN1D4 DCUN1D5 DDIT4 DDIT4L DDX31 DEAF1 DFFB DGUOK DHDH DHRS11 DHRSX DHX36 DHX57 DIDO1 DLGAP5 DNAAF11 DNAAF2 DNAAF3 DNAAF5 DNAAF6 DNAH10 DNAH11 DNAH17 DNAH3 DNAH5 DNAH6 DNAH7 DNAH8 DNAH9 DNAI1 DNAI2 DNAI3 DNAI4 DNAJB13 DNAJC22 DNAJC28 DNAJC7 DNAL1 DOK1 DOK2 DOK3 DOK4 DOK5 DOK6 DPCD DPEP1 DPEP2 DPEP3 DPM3 DRC1 DRC11 DRC11L DRC2 DRC4 DRC5 DRC7 DSCAM DSCAML1 DTWD2 DUSP10 ECI1 EDC3 EDNRA EDNRB EGFL7 EGFL8 EHBP1 EHBP1L1 EIF3J EIF4B EIF4EBP1 EIF4EBP2 EIF4EBP3 ELL ELL2 ELL3 ELOVL1 ELOVL4 ELOVL7 EME1 EME2 ENKD1 ENKUR ENOX1 ENOX2 ENY2 EPB41L4A ERP29 ESCO1 ESCO2 ESRRA ESRRB ESRRG ETV6 ETV7 EWSR1 FAM13A FAM13B FAM13C FAM162A FAM162B FAM185A FAM20B FAM32A FANCI FANCL FASTKD1 FASTKD4 FBF1 FBXL14 FBXL16 FBXL4 FBXL6 FBXL7 FBXO33 FCHSD1 FCHSD2 FCN1 FCN2 FCN3 FERD3L FGA FGF1 FGF2 FIBCD1 FIBP FJX1 FKBP15 FKRP FLOT1 FLOT2 FOCAD FOS FOSB FOSL1 FOSL2 FOXC1 FOXC2 FOXL1 FSCN1 FSCN2 FSCN3 FST FSTL3 FUS FUZ FYRD1 GABPB1 GABPB2 GATA4 GATA5 GATA6 GATAD1 GBX1 GBX2 GCA GCM1 GCM2 GDA GDAP1 GDAP1L1 GGCX GGH GGNBP2 GIGYF1 GIGYF2 GLE1 GLIS1 GLIS2 GLIS3 GLMN GLYR1 GNB1L GNL1 GNMT GNPTAB GNS GOLGA1 GOLGA4 GORAB GPATCH4 GPR119 GPR155 GPR156 GPR37 GPR37L1 GPR84 GPS2 GRPR GSAP GSTCD GSTT2 GSTT2B GSX1 GSX2 GUCD1 GXYLT1 GXYLT2 H3C15 HAPSTR1 HARBI1 HCN1 HCN2 HCN3 HCN4 HEATR6 HEMK1 HES1 HES2 HES4 HIGD1A HIGD1B HIGD1C HIGD2A HIGD2B HLX HMBS HMGXB4 HOMER1 HOMER2 HOMER3 HOXA2 HOXB2 HPCA HPCAL1 HPGD HPS1 HPS4 HPS5 HTT IBTK ID1 ID2 ID3 ID4 IDS IDUA ING1 ING2 INHBA INHBB INHBC INHBE INO80 INO80B INO80C INPP1 INPP5J INPP5K INTS10 INTS12 INTS15 INTS5 INTS8 INTU IPO11 IPO13 IPO4 IPO9 IQUB IRF9 ITK JAK1 JAK2 JAK3 JARID2 KANSL1 KANSL1L KATNAL2 KBTBD11 KBTBD13 KCNAB1 KCNAB2 KCNAB3 KCNH3 KCNH4 KCNH8 KCNK10 KCNK16 KCNK17 KCNK2 KCNK4 KCNK5 KCTD9 KEAP1 KIAA0825 KIF14 KIF20A KIF20B KIFBP KLF12 KLF3 KLF6 KLF7 KLF8 KLHDC4 KLHDC7A KLHDC7B KLHL13 KLHL14 KLHL15 KLHL17 KLHL22 KLHL26 KLHL31 KLHL32 KLHL33 KLHL34 KLHL36 KLHL42 KLHL9 KMT2A KMT2B KPNA1 KPNA5 KPNA6 L3MBTL1 L3MBTL3 L3MBTL4 LALBA LAMP1 LAMP2 LAMP3 LAMTOR1 LAMTOR3 LARP6 LARP7 LBX1 LCA5 LCA5L LHFPL2 LIN37 LIPC LIPG LIPH LIPI LIX1 LIX1L LMO4 LONRF1 LONRF2 LONRF3 LOX LOXL1 LOXL2 LOXL3 LOXL4 LPL LRG1 LRRC10 LRRC10B LRRC34 LRRC46 LRRC56 LRRC74A LRRC74B LTAP1 LYPLAL1 LYRM2 LYRM7 LYSMD1 LYSMD2 LYZ LYZL1 LYZL2 LYZL4 LYZL6 LZTR1 MAD1L1 MAD2L2 MARCO MARF1 MARVELD2 MASTL MBD5 MBD6 MCC MCMBP MCPH1 MED1 MED16 MED24 MED25 MED26 MED28 MED29 MED30 MED9 MEIOB MELTF MEN1 METTL14 METTL15 METTL22 METTL3 MFAP4 MFSD1 MGAT3 MGAT4A MGAT4B MGAT4C MGAT4D MGST1 MIA2 MIA3 MIB2 MIDN MIEN1 MIMS2 MINDY3 MINPP1 MKS1 MLLT1 MLLT3 MMS22L MNT MNX1 MOB1A MOB1B MORN1 MORN3 MORN4 MOSMO MOXD1 MPHOSPH6 MPND MPV17L MRGBP MRPL10 MRPL20 MRPL27 MRPL30 MRPL37 MRPL41 MRPL54 MRPS15 MRPS17 MRPS30 MSC MSL2 MSL3 MSR1 MSTO1 MTF1 MTF2 MTFMT MTHFSD MTRES1 MUL1 MUSK MYC MYCL MYCN MYD88 MYLIP MYMK MYSM1 NADK NAIP NANOS1 NANOS2 NANOS3 NANP NANS NBN NCALD NCAPG NCAPH NCDN NCKIPSD NDFIP1 NDFIP2 NDUFA11 NDUFA7 NDUFAF4 NEDD1 NELFE NET1 NEURL2 NEURL4 NFAT5 NFATC1 NFATC2 NFATC3 NFATC4 NFE2 NFE2L1 NFE2L2 NFE2L3 NFKB1 NFKB2 NFRKB NFXL1 NHLRC2 NIF3L1 NIN NINJ1 NINJ2 NINL NIT2 NKD1 NKD2 NKRF NKX3-1 NKX3-2 NLRC4 NMBR NOCT NOL4 NOL4L NOP9 NOS1 NOS2 NOS3 NOTUM NPAS2 NRF1 NT5DC1 NTAN1 NUB1 NUDCD3 NUDT6 NUFIP1 NUP133 NUP153 NUP160 NUP188 NUP37 NUP43 NUP58 NUP88 NUS1 OAF OAZ1 OAZ2 OAZ3 OCA2 OCEL1 ODAD1 ODAD2 ODAD3 ODAD4 OPN1LW OPN1MW OPN1MW2 OPN1SW OPN3 OPN4 OPN5 ORC3 ORC6 OTP OTUD4 OVCH1 OXLD1 OXSM PABIR1 PABIR2 PABIR3 PACRG PAIP1 PAK1IP1 PAOX PAQR4 PCIF1 PDCD2L PDCD4 PDCL2 PDCL3 PDE9A PDF PDZD7 PEF1 PET100 PET117 PEX11A PEX11B PEX11G PEX14 PEX16 PFDN1 PGAM1 PGAM2 PGAM4 PGAP6 PGLYRP2 PHC1 PHC2 PHC3 PHETA1 PHETA2 PHF1 PHF19 PHF20 PHF20L1 PHF3 PHLDB1 PHLDB2 PHLDB3 PHOSPHO1 PHOSPHO2 PHRF1 PHTF1 PHTF2 PIK3AP1 PITPNC1 PLA1A PLA2G3 PLAG1 PLAGL1 PLAGL2 PLD6 PLEKHA4 PLEKHA5 PLEKHA6 PLEKHA7 PLEKHM2 PLGRKT PLPP4 PLPP5 PNISR PNLIP PNLIPRP1 PNLIPRP2 PNLIPRP3 POLR3D POMP POMT1 POMT2 POP5 POPDC1 POPDC2 POPDC3 POU6F2 PPARGC1A PPARGC1B PPM1L PPOX PPP1R10 PPRC1 PPT2 PRC1 PRCC PRDM5 PRDM8 PRDX4 PRDX5 PRKAR2A PRKAR2B PRKRA PRMT2 PRMT3 PROCA1 PRORP PRR3 PRRX1 PRRX2 PRSS54 PRSS55 PRUNE1 PSAP PSAPL1 PSMF1 PSMG2 PTAR1 PTGES PTGES3 PTGES3L PTGES3L-AARSD1 PTOV1 PXK PXMP2 QRICH1 RAB11FIP1 RAB11FIP2 RAB11FIP5 RAB9A RAB9B RABAC1 RAI1 RAP1GDS1 RBFA RBM18 RBM45 RCHY1 RECK RELB RET RFFL RFX5 RFX7 RGN RHO RIBC1 RIBC2 RIF1 RLBP1 RLF RNF17 RNF181 RNF220 RNF31 RNF34 RNF41 RPAP2 RPAP3 RPRD2 RREB1 RRH RRP15 RSPH1 RSPH3 RSPH4A RSPH6A RSPH9 RUNX1T1 RXFP1 RXFP2 SAAL1 SAMD10 SAMD11 SAMD12 SAMD5 SAMD7 SAMTOR SANBR SAP130 SAPCD2 SCAF1 SCAF11 SCARA5 SCGN SCX SERGEF SERHL2 SERPINB1 SERPINB10 SERPINB11 SERPINB12 SERPINB13 SERPINB2 SERPINB3 SERPINB4 SERPINB5 SERPINB6 SERPINB7 SERPINB8 SERPINB9 SERPINC1 SERPINF1 SERPINF2 SERPING1 SERPINH1 SFTPB SGCA SGCB SGCE SGSH SHCBP1 SHCBP1L SHOX SHOX2 SIL1 SKOR2 SLC22A4 SLC22A5 SLC24A3 SLC24A4 SLC24A5 SLC25A14 SLC25A17 SLC25A30 SLC25A34 SLC25A35 SLC26A11 SLC2A11 SLC2A5 SLC2A6 SLC2A7 SLC2A8 SLC2A9 SLC35G1 SLC38A11 SLC66A3 SLC7A14 SMDT1 SMG5 SMG7 SMOX SMPD4 SMS SMUG1 SMURF1 SMYD4 SMYD5 SNX16 SNX20 SNX21 SOBP SOWAHA SOWAHB SOWAHC SOWAHD SOX10 SOX8 SOX9 SPACA3 SPACA5 SPACA5B SPAG7 SPG11 SPIRE1 SPIRE2 SPOCD1 SPRY1 SPRY2 SPRY3 SPRY4 SPSB3 SPTY2D1 SREK1IP1 SRI SRPK3 SRRD SRXN1 SSBP1 ST6GAL1 ST6GAL2 ST6GALNAC3 ST6GALNAC4 ST6GALNAC5 ST6GALNAC6 STAC STAC2 STAC3 STK11IP STX17 SUFU SUGCT SUGP1 SUGP2 SULT1A1 SULT1A2 SULT1A3 SULT1A4 SULT1B1 SULT1C2 SULT1C3 SULT1C4 SULT1E1 SULT2A1 SULT2B1 SULT4A1 SULT6B1 SUMF1 SUMF2 SUPT20H SUPT3H SV2A SV2B SV2C TACC1 TACC2 TACC3 TADA1 TADA2B TADA3 TAF15 TARBP2 TATDN1 TBC1D19 TBC1D31 TBC1D7 TBX19 TBXT TCF15 TCF20 TCF21 TCF23 TCF24 TDRD1 TDRD15 TDRD5 TDRD6 TDRD7 TDRD9 TDRKH TEC TEKT3 TEKT5 TET1 TET2 TET3 TEX10 TEX9 TFAM TGFB1 TGFB2 TGFB3 THBS1 THBS2 THBS3 THBS4 THEM6 THG1L TIMMDC1 TJAP1 TK2 TLCD3A TLCD3B TLR1 TLR10 TLR2 TLR6 TMA16 TMED6 TMEM170A TMEM170B TMEM177 TMEM179 TMEM18 TMEM181 TMEM184C TMEM192 TMEM214 TMEM242 TMEM35A TMEM43 TMEM63A TMEM63B TMEM63C TMEM70 TMEM86A TMEM86B TMEM8B TMTC3 TNC TNN TNR TNRC18 TNRC6A TNRC6B TNRC6C TNXB TP53INP1 TP53INP2 TPGS2 TPR TRAF1 TRAF2 TRAF3 TRAF5 TRIAP1 TRIM45 TRIR TRPS1 TRPT1 TSEN2 TSGA10 TSPAN6 TSPAN7 TTC12 TTI1 TTLL3 TTLL8 TTPA TTPAL TXK TYK2 TYSND1 UBAP2 UBAP2L UBE2E1 UBE2E2 UBE2E3 UBE2S UBE4A UBIAD1 UBL4A UBL4B UBLCP1 UBTD1 UBTD2 UQCR10 UQCRH UQCRHL UROD UROS USF1 USF2 USH1C USH1G USHBP1 USP1 USP10 USP34 USP53 USP54 UST UTP4 UVRAG UXT VGLL2 VGLL3 VIRMA VNN1 VNN2 VPS13B VPS26C WAC WASHC1 WDPCP WDR89 WDR90 WFS1 WHRN WSCD1 WSCD2 WTAP XIAP XRCC3 XTBD1 YLPM1 YOD1 YTHDF1 YTHDF2 YTHDF3 YWHAE ZC3H18 ZCCHC10 ZCCHC7 ZDHHC23 ZFAND4 ZFYVE19 ZFYVE26 ZMYM1 ZMYM2 ZMYM3 ZMYM4 ZMYM5 ZMYM6 ZMYND8 ZNF106 ZNF146 ZNF200 ZNF260 ZNF292 ZNF316 ZNF318 ZNF410 ZNF488 ZNF597 ZNF654 ZNF768 ZNF800 ZNF821 ZNHIT3 ZRSR2 ZZZ3
Column: 427_2015_508_MOESM1_ESM.xlsx-2_798_human_rows-Associated_Gene_Name
Caption: gene IDs were used for the name space for all GO analyses (see Tables **S1**)  (XLSX 319 kb)

Paper: PMC4568025 (part 2 of 4)
